Gene lists read by software from the paper's tables and supplementary files (Rummagene). Names were converted to human gene symbols, whatever the organism studied; row order is not kept.

Genes (5): EGR1 GALNT16 PIM1 RRM2 TNFAIP3
Column: 12917_2018_1721_MOESM7_ESM.xlsx-C1-vs-S1_Up-Genes
Caption: to disease, signal transduction, and cytokine signaling (p < 0.05) (Fig. 3, Additional file **7**)  Table S5. KEGG pathway analysis of the differentially expressed genes in MDBK cells following EV-F7 infection at 12 and 24 h post-infection. (XLSX 61 kb)

Genes (9): B2M DUSP5 DUSP6 IL6 LIF MAP2K6 MAPK10 MYC TNFAIP3
Column: 12917_2018_1721_MOESM1_ESM.docx-0-Primers
Caption: data. The primer sequences for the eight selected DEGs are listed in Additional file **1**  Table S1. Sequences of the PCR primers used in this study. (DOCX 16 kb)

Genes (14): ARRDC3 EGR1 ENC1 GALNT16 HRH3 PHLDA1 PIM1 PIMREG RPL19 RRM2 SPRY4 TNFAIP3 UHRF1 VGF
Column: 12917_2018_1721_MOESM4_ESM.xlsx-con-12h_vs_EV-12h-Symbol
Caption: 0.7. Using both comparisons for each library pair (Con-12 h vs EV-12 h, and Con-2**4**)  Table S3. List of the differentially expressed genes in the MDBK cells following infection with EV-F7 at 12 and 24 h post-infection. (XLSX 290 kb)

Genes (661): ABCA1 ABCA10 ABCC5 ABLIM2 ABO ACAD10 ACER1 ACO2 ACSF3 ADAMTS1 ADAMTS16 ADAMTS9 ADAMTSL3 ADGRA3 ADRA2A ADSS1 AFMID AGFG2 AGTRAP AHNAK2 AIF1L AK4 AKAP14 AKR1A1 ALAD ALG13 ALPK1 ALPK3 ALPL ALS2CL AMT ANGEL1 ANGPTL7 ANGPTL8 ANKLE1 ANKRD1 ANKRD63 AQP6 AQP9 ARHGAP24 ARHGEF19 ARHGEF3 ARHGEF37 ARL4C ARNT2 ARRDC3 ARSG ART1 ATG4A ATOSA ATP1B1 ATP1B4 ATP2A1 ATP2A3 ATP6V1B1 ATP8A1 AZIN2 B3GNT6 B4GALNT2 BACE1 BCAS1 BCL7A BIK BMF BMP3 BNC2 BNIP3 BNIP3L BOLA1 BSN BTC BTG2 C1QTNF6 C1R C3 C8G CA12 CABYR CACNA1G CALB1 CALCOCO1 CAPS CARD6 CARNS1 CATSPERD CCDC187 CCDC190 CCDC51 CCDC69 CCDC8 CCDC85B CCDC88B CCER2 CCL28 CCM2L CCN1 CCND1 CCNI2 CD38 CD74 CDC42EP2 CDH16 CDK3 CDKL2 CDKN2A CDKN2C CEBPD CEMIP2 CFAP100 CFAP126 CFAP54 CFB CHAD CHD2 CHD5 CHRM3 CHST3 CLCN2 CLDN2 CLDN8 CLEC2D CLMN CLN6 CNNM2 CNR1 CNTNAP2 COL3A1 COL8A2 COQ8A CPPED1 CREG2 CROT CRP CRPPA CSDC2 CSF2 CST6 CTF1 CTSK CTSO CUBN CYB5D1 DAB2 DBP DCSTAMP DDIT4L DEFB1 DEPTOR DGKI DHRS3 DIS3L2 DLC1 DLX6 DMBT1 DMTN DNAH1 DNAH12 DNAH17 DNAH7 DNMT3B DPYD DTL DTNB DTX1 DUSP1 DUSP5 DUSP6 DUSP8 DZANK1 DZIP3 EBPL ECHDC3 ECI1 ECI2 ECM2 EEPD1 EFCAB11 EGLN1 EGLN3 EGR1 ELL2 EMP1 EMX2 ENC1 ENDOG ENPP5 ENPP6 EPHA2 EPHX3 EPM2AIP1 ERCC5 EREG ERMARD ERO1A ESM1 ESRRA ETFBKMT ETFDH ETFRF1 ETS1 ETV4 ETV5 EVPL EXTL1 F3 F5 F8 FADS6 FAH FAM162A FAM217B FAM229A FAM81A FBXL4 FBXO24 FBXO40 FBXO46 FCMR FERMT1 FFAR4 FGF2 FGFR2 FIBP FKBP14 FLRT2 FLYWCH1 FMN1 FMO4 FNTB FOS FOSL1 FOXO4 FRY FSD2 FST FUT6 FYB1 GAA GABRP GALK2 GALNS GALNT16 GANC GCNA GEM GGCT GGT1 GJB1 GJB3 GNPDA1 GPC5 GPD1 GPNMB GPR19 GPR35 GPR45 GPR65 GPX2 GPX3 GRAMD1C GRB7 GRIN2A GUCY2D HABP2 HAND2 HAS3 HAVCR2 HBEGF HCLS1 HEATR4 HERC3 HES2 HEXD HEXIM2 HEY1 HGF HILPDA HNF1B HOGA1 HOXA4 HOXA6 HOXA7 HOXA9 HOXB7 HOXD8 HRH3 HS6ST1 HSD11B1L HSD17B11 HSD3B1 HSD3B7 HSPA12B HSPA6 HYKK IER2 IER3 IFI6 IFITM2 IFRD1 IGF1R IGF2R IGFBP2 IGFBP3 IGFBP5 IL11 IL18BP IL1A IL2RB IL6 IL6R IMPG2 INSYN2A IRAG1 ISOC2 ITGA1 ITGB2 ITPKB ITPKC JAM3 JMJD4 JUN KBTBD11 KCNC3 KCND3 KCNIP2 KCNJ16 KDM4B KIAA0825 KLF5 KLF6 KLHDC7A KLHL14 KLHL34 KLHL35 KLHL8 KREMEN1 L3MBTL1 LAMA1 LBP LDLRAD4 LIF LIMD2 LMBR1L LONRF1 LRRC28 LRRC30 LSP1 LTB LYPD6 MAB21L3 MAFF MAML3 MAP2K6 MAP6D1 MAPK10 MASP2 MB MC1R METRNL MEX3B MFSD2A MGST2 MLYCD MOSPD1 MOXD1 MPI MPST MRPL45 MSS51 MT2A MTHFR MUC1 MUC5AC MUC5B MXI1 MYC MYCL MYLK MYLK3 MYMK MYO5C MYO7A MYOM3 MYOZ1 NADSYN1 NAV3 NEURL3 NFATC4 NFE2 NFIL3 NINL NIPAL4 NLRX1 NMNAT2 NMNAT3 NMUR2 NOCT NOD1 NOTCH4 NQO2 NREP NRP1 NRSN2 NUDT13 NUDT6 NXNL2 NYNRIN ODAD1 OR12D2 OR2W1 OR52W1 OSGIN1 OXER1 OXGR1 OXSM OXTR P2RY14 P2RY8 PAPOLG PAQR6 PARD6B PATL1 PBXIP1 PCDH18 PCDHA13 PCMTD1 PCYT1B PDK1 PER3 PHF24 PHF7 PHLDA1 PIGV PIK3CD PIK3IP1 PIM1 PKD2L1 PKIA PLA1A PLA2G4F PLA2R1 PLAU PLAUR PLEKHA6 PLEKHB1 PLEKHG6 PLEKHH2 PLIN1 PLK2 PLK3 PLPP3 PNKD PNLDC1 PNPO POFUT3 POLR3H PPARGC1A PPFIA4 PPM1H PPM1K PPP1R15A PPP1R16B PPP1R36 PRELID3A PRKCE PROB1 PROCA1 PRR15 PRR15L PRR19 PRSS8 PRXL2B PTER PTPN6 PTPRU QPRT QRICH2 QTGAL RAB11FIP4 RAB17 RAB36 RAD21L1 RALGAPA2 RAPGEF5 RASAL1 RASL11B RASSF1 RASSF2 RASSF4 RFX2 RGS10 RGS16 RGS6 RHOJ RICTOR RIMS3 RNASE10 RNF208 RNFT2 RP2 RXFP4 S100G SALL2 SAMD11 SCARF1 SCNN1A SDC2 SEC14L5 SELENOP SEMA3B SEMA6A SEMA7A SERPINA3 SERPINE1 SERTAD4 SESN3 SETMAR SFI1 SFT2D3 SH2D3A SHANK2 SHISA7 SHROOM4 SIX5 SLC10A5 SLC16A11 SLC16A13 SLC16A6 SLC1A2 SLC1A3 SLC26A7 SLC27A1 SLC28A1 SLC30A1 SLC32A1 SLC34A2 SLC34A3 SLC36A4 SLC40A1 SLC43A2 SLC44A4 SLC5A12 SLC7A5 SLC7A7 SMAD9 SMIM1 SMIM17 SMPDL3A SMYD4 SNED1 SNX30 SOX12 SOX9 SPATA13 SPEF2 SPICE1 SPOCK2 SPRY2 SPRY3 SPRY4 SPSB2 SRD5A1 SRL SSBP4 ST14 ST8SIA4 STOM STX17 SUFU SYNE2 SYNPO2 TAF6L TBC1D10C TBC1D2 TBC1D24 TCEAL1 TCP11L2 TCTA TDRD12 TENM1 TENM4 TFCP2L1 THAP6 THAP8 TLR2 TLR4 TLR5 TLR6 TMED6 TMEM102 TMEM106C TMEM116 TMEM117 TMEM216 TMEM42 TMEM53 TMEM69 TMLHE TMPRSS2 TNFAIP3 TNFRSF13C TNFRSF21 TNFSF13B TNFSF18 TNS3 TOB2 TPCN1 TPGS1 TPP1 TRANK1 TRIM23 TRPM2 TSC22D2 TSHZ1 TSPAN1 TSPYL4 TSSK4 TST TTC23L TTC38 TTR TUFT1 UBE2D4 UBXN11 UHRF1 UPP2 UROC1 UROS USP2 VAV3 VDR VGF VILL VLDLR VMAC VSTM1 VWCE WDR27 WEE1 WHRN WNT2B YOD1 YPEL2 YPEL4 ZBED1 ZBTB12 ZBTB25 ZC3H12D ZC3H6 ZCCHC18 ZEB1 ZFP36 ZNF215 ZNF280B ZNF362 ZNF446 ZNF541 ZNF672 ZNF674 ZNF784 ZSCAN30
Column: 12917_2018_1721_MOESM4_ESM.xlsx-con-24h_vs_EV-242h-Symbol

Paper: PMC6293526
